Source: Rummagene, which extracts columns of genes from supplementary tables. Genes are given as human symbols even where the study used another organism, and not in the table's order.

Genes (7): F7, F8, ATP5PF, F3, F9, F2, F5
Column: 40359_2025_Article_3463.nxml-Table_3-Unnamed_0; 40359_2025_Article_3463.nxml-Table_4-Unnamed_0

Genes (6): F7, F8, F9, ATP5PF, F5, F10
Column: 40359_2025_3463_MOESM5_ESM.docx-0-Table_S4_The_Heterotrait-Monotrait_Ratio_Analysis_of_the_six-factor_solution_model; 40359_2025_3463_MOESM7_ESM.docx-0-Table_S6_The_Heterotrait-Monotrait_Ratio_Analysis_of_the_six-factor_solution_model

Paper: PMC12502610
